Paper: PMC11791023
Gene lists read by software from the paper's tables and supplementary files (Rummagene). Names were converted to human gene symbols, whatever the organism studied; row order is not kept.

Column: ad-37-22-s001.xls-ad-37-22-s001-Unnamed_2
Genes (28): AIM2, GIPR, ACTN4, CYP27A1, CD70, ACAP1, CBX6, ABAT, ACP5, AICDA, ASGR2, IL17A, ABCD1, ADAM28, AIF1, CCL3L1, ASB2, B3GAT1, CREB5, CD22, AKT3, ADAMTS3, ACADM, CCR2, ABHD3, BTN2A2, ATM, ADRM1

Column: ad-37-22-s001.xls-ad-37-22-s001-Unnamed_3
Genes (27): ADAM12, CCNA2, CYBB, AHSA1, CPA3, APOL3, CASP3, CDA, AXL, CD101, AQP9, C1QC, CD180, CFP, DDX55, DAB2, CD14, CD72, BIRC3, CCL1, CSRP2, IL17RA, TBX21, SMCO4, AHCYL1, CDK5R1, AHNAK

Column: ad-37-22-s001.xls-ad-37-22-s001-Unnamed_4
Genes (27): DDX17, C2CD4A, DAPK1, BRIP1, C1GALT1C1, BST2, ADCY9, CHST15, ASGR1, CDKN3, CAPG, IRAG2, ALDH1A2, CD109, CD79B, CLEC5A, DYRK2, NIBAN3, CASQ1, CMA1, CCL14, BTN3A2, ARHGAP10, C5orf15, ADAM8, CD2, PDCD1

Column: ad-37-22-s001.xls-ad-37-22-s001-Unnamed_5
Genes (28): BCL6, CLCN5, CNPY3, AHCYL2, AQP3, ALDH3A2, CD300E, ATP10D, FOXP3, DLC1, CCT6B, BLK, CDH2, FOSB, FCRL1, HIGD1A, CCL20, CCL23, CTSG, F13A1, C1orf54, C2CD4B, CD1D, CCL3L3, CD86, RPL37A, CDHR1, S100A12

Column: ad-37-22-s001.xls-ad-37-22-s001-Unnamed_6
Genes (28): NOTCH3, CCL26, PGGHG, DARS1, RRP12, FCER1G, CNPY4, CRTAM, CD37, CARD8, IDH3A, CCL4, ALDH9A1, C3AR1, ENPP1, FCRL3, CA2, ARHGAP15, ITGA4, CD19, CD200, ALCAM, DNAJC12, CD207, APOBEC3A, UPK3A, CXCR4, DCAF12

Column: ad-37-22-s001.xls-ad-37-22-s001-Unnamed_7
Genes (28): CREB1, CD3D, DUSP6, CPM, FCGR2A, FCRL5, BMI1, B3GALNT1, FCER1A, CCR5, AKR7A3, DRC2, L1CAM, CCL18, CCL5, MS4A1, ACTG1, DOCK9, CD302, CD83, IL3RA, CASP5, CSF2RA, CD300LB, FCGR3B, DYNLL1, GPR183, ALOX15

Column: ad-37-22-s001.xls-ad-37-22-s001-Unnamed_8
Genes (28): LIPA, CEACAM3, CD84, FGF7, GNAI1, CD160, FCGR2B, CD209, MAGED1, CRTC2, FCRL4, GPR137B, MMP25, GPRC5C, ATP5F1B, ANXA5, CTSZ, FCRLA, EXOSC9, CD3E, TNFRSF17, FCN1, BBS12, BZW2, NR4A3, CCNB1, AMT, CNR1

Column: ad-37-22-s001.xls-ad-37-22-s001-Unnamed_9
Genes (26): ATP5MG, FKBP4, CD55, CD63, FGF2, CNR2, CRTC3, HDAC9, FTL, MYC, HAL, ST3GAL6, IL17C, CD33, NUCB2, FCGR3A, GRIN1, CCR7, CD3G, EZH2, LRP1, ATP6V1B2, ARL1, CXCL1, LAMP3, BST1

Column: ad-37-22-s001.xls-ad-37-22-s001-Unnamed_10
Genes (28): COL4A1, ATIC, NRP2, IL17F, CSF2, CFL1, GLUD1, EIF1, RUNX2, CD151, LRRC42, DUSP2, GNG7, ATP6V1A, OFD1, HSPA6, INKA2, GDE1, CFLAR, HLA-E, CD69, HDGFL2, DEPDC5, GPR18, CYTH1, HLA-DQA1, CD36, FERMT3

Column: ad-37-22-s001.xls-ad-37-22-s001-Unnamed_11
Genes (28): PDE6C, IL34, MARCO, EIF4A1, CMKLR1, ATP5F1A, KLRC1, ITGA9, CYLD, GPSM3, HVCN1, PORCN, GM2A, ESCO2, CDK5, IL17RC, MICAL3, KRT86, FFAR2, DAZAP2, CD47, BCL2L1, DAXX, CEBPA, SORL1, OGT, OSBPL1A, CD8A

Column: ad-37-22-s001.xls-ad-37-22-s001-Unnamed_12
Genes (28): FUT4, MLST8, SOX5, IL10RB, ETS1, RNASE3, IL18BP, FPR1, CD48, DGKH, MAK, PDE4B, CAPZA1, NCOA4, PDIA4, GUSB, RUBCN, CTBS, ELMO2, CETN3, DAPP1, SPIB, MMP12, IL17RE, PSMC4, ADA2, C1QB, PKD2L2

Column: ad-37-22-s001.xls-ad-37-22-s001-Unnamed_13
Genes (27): ELMOD3, FCRL6, S100A4, IL4R, SNURF, UPP1, ICAM2, CXCR1, HLA-DOB, CD52, CSE1L, GPR65, NCF1, KLRF1, NEFL, IL23A, MNDA, CLEC10A, FYN, PHLDA1, SERTAD2, IL1RN, FPR2, EXO1, DLL4, STAT5A, LILRA5

Column: ad-37-22-s001.xls-ad-37-22-s001-Unnamed_14
Genes (26): ILDR1, NOL11, STAT5B, FRAT2, SIGLEC8, LGALS1, CLEC4A, FLT3LG, PDGFRL, STEAP4, HIVEP2, PLA2G4A, CD53, ENTPD5, IL32, SIRPA, EXOC6, GEMIN6, MRC1, RDX, ITGAL, IL21R, DPYD, GLIPR1, IL5RA, SPCS3

Column: ad-37-22-s001.xls-ad-37-22-s001-Unnamed_15
Genes (28): MS4A6A, METTL21A, GNLY, ERBB3, P2RY14, MGAM, MARCKSL1, CSF1R, NTRK1, PTGS1, GZMM, ITGAM, IARS1, LAMP2, P2RY10, RRAGD, GSS, KIR2DS1, SLC6A4, CCNA1, LONRF3, RAB27B, CD59, TLR9, TMED2, GPR27, PNOC, MAPK7

Column: ad-37-22-s001.xls-ad-37-22-s001-Unnamed_16
Genes (27): CD6, TOGARAM2, BTNL8, F11R, SH2D6, C5AR2, LILRB5, ITK, CEACAM8, RBMS3, PTGS2, KIR2DS2, TACSTD2, IFITM2, FCRL2, DACH1, CTSS, GPT2, ENG, MBP, PARVG, HAPLN3, RARA, PELO, SP100, KLHL7, REPS1

Column: ad-37-22-s001.xls-ad-37-22-s001-Unnamed_17
Genes (26): KLRG1, TNIP2, RNF125, HLA-DMB, TXNIP, PSAP, EGR3, NOS2, RNF128, SYNM, CXCR2, ITGB1, KIF11, DAPK2, PLEK, CLIC2, RNASE2, CD68, FCAR, INPP5F, KRT80, GZMA, SCG2, MMP15, BACH2, KIR2DS5

Column: ad-37-22-s001.xls-ad-37-22-s001-Unnamed_18
Genes (26): HSPA4, STAP1, SIGLEC1, COX7A2L, IGF1, CYRIA, TMPRSS3, CD7, RAB38, MS4A2, KNTC1, TNFRSF10C, ADGRE3, LAMC1, HLA-DPA1, PRSS23, GZMH, ITGB2, CAVIN2, ABCA1, PNPLA6, CR2, PILRA, SRA1, DPP4, PTGER2

Column: ad-37-22-s001.xls-ad-37-22-s001-Unnamed_19
Genes (23): GATA3, TCL1A, ITGA2B, CD96, TNFRSF6B, TAGAP, CREB3L4, BASP1, FASLG, HLA-DPB1, ABCB1, NUF2, KLF5, PTGIR, GZMK, PTGES2, TMBIM6, LCORL, LRRC32, PLAU, HSPB6, TNFRSF11A, SIGLEC14

Column: ad-37-22-s001.xls-ad-37-22-s001-Unnamed_20
Genes (23): S100A8, ZCCHC2, TREM1, IFI16, IGSF6, CSF3R, MC5R, IL2RB, SIGLEC6, ISM2, LSP1, ST8SIA4, BIRC5, PRC1, CSF1, FCGR1A, LMNB1, PQBP1, GABARAP, AKNA, ADAMTS12, CFHR3, TOX4

Column: ad-37-22-s001.xls-ad-37-22-s001-Unnamed_21
Genes (21): TREML1, HK3, STAB1, TEX264, S100A9, TAL1, PSAT1, FN1, LCK, ARHGAP25, SLC18A2, LIME1, CHRM3, MICA, UBA52, CSNK2A2, GPX1, ITIH2, CDC25C, ANK1, NDUFB9

Column: ad-37-22-s001.xls-ad-37-22-s001-Unnamed_22
Genes (20): MPZL1, KRT23, CCL21, IKZF1, CLEC7A, PKM, AMPD2, LTK, ANKRD22, MPL, KDM4C, CDC7, VNN1, NCAM1, RGS1, FSTL1, CSTA, ULBP1, RHOA, TFEC

Column: ad-37-22-s001.xls-ad-37-22-s001-Unnamed_23
Genes (18): COL23A1, PROK2, FES, B3GALT2, NKG7, CLTB, CENPF, TIPIN, RTKN2, KIR2DS4, CD27, FUCA1, SFXN3, NCR2, NFKBIA, CSTB, SLC25A37, FABP1

Column: ad-37-22-s001.xls-ad-37-22-s001-Unnamed_24
Genes (18): NPL, SAMSN1, PIK3IP1, SETD7, SIRPG, TPK1, KIRREL3, TNFSF14, CAMTA1, CD38, FABP5, GBP3, RALB, COL4A4, CXCR6, CTPS1, NRP1, C1orf162

Column: ad-37-22-s001.xls-ad-37-22-s001-Unnamed_25
Genes (17): CLEC17A, CTSD, PDCD1LG2, UQCRB, SELL, SIK1, FZD2, TREML4, FADD, CCR9, RETNLB, SMAD4, COL5A3, GLS2, DHFR, PTRH2, SDCBP

Column: ad-37-22-s001.xls-ad-37-22-s001-Unnamed_26
Genes (17): PDCD6, STX4, TIMM13, NFATC2IP, DAB1, TRIB2, GRB2, CLEC9A, FST, CD40, GASK1B, TRAT1, RNF141, MFAP3L, VNN2, EVI5, USP9Y

Column: ad-37-22-s001.xls-ad-37-22-s001-Unnamed_27
Genes (14): SEC14L1, TRADD, GSTA4, DLEU7, XPO6, GATA2, MICB, WIPF1, HNMT, PTGDR2, PRDX1, MINPP1, ZAP70, LST1

Column: ad-37-22-s002.xls-ad-37-22-s002-Supplementary_Table_2_Immunogenes_from_ImmPort_and_Genecards_databases
Genes (1375): OASL, CXCR5, PLXND1, LCN1, PTGER1, CALCR, SEMA5A, IRF5, APOH, AVP, TKFC, FABP6, GAL, CD48, BTC, PTPN11, OPRK1, RORA, ADIPOR1, CRIM1, XCL1, BPIFA3, CMTM6, GLP1R, TNFRSF18, HLA-DQB1, HDGFL3, TEK, SEM1, EPGN, FCGR2B, NGF, PTH, FCN2, IL37, BPIFC, KIR2DL4, IL2RB, IL15, DEFB108B, PTGDR, CREB1, IL32, FCGR3B, CSRP1, GH2, CCR10, SOD1, IL31, TNFSF15, SSTR1, SEMA4F, JUN, DEFB125, PRF1, GHSR, IL26, ZYX, TNFAIP3, IL13, CD3G, LTB4R, INSL4, GPHA2, PPIA, BMP5, IL36A, CCL1, MMP9, VEGFC, IL2, EIF2AK2, HSP90AB1, DEFB116, PTK2, NTS, ELANE, MASP1, CXCL14, DEFA4, S100A16, BCL3, VEGFA, JAK2, MAP2K2, FGFR4, TGFB1, FGF4, PSMC3, THRB, IL27RA, TCF7L2, FGF7, DEFB121, MTNR1A, RAC1, SOCS3, GMFB, IFNE, SEMA4A, PDGFD, DEFB105B, IL4, PMCH, LRSAM1, NOX1, PRL, KIR2DL2, SEMA6C, CD22, IL17RC, PI3, GNRH2, FABP4, FGF9, HCK, CETP, CCL17, LMBR1, CD247, CD70, GPI, ULBP2, DEFB124, CMA1, CBL, TNFSF18, NAMPT, NDRG1, IL12B, CCRL2, PPARA, PLXNA2, PSMD8, FCGR3A, DEFA6, PTHLH, CRLF2, IFNA14, IL5, IL15RA, FLT3LG, MPL, BTK, NR2C2, FCER1G, CD209, LILRB3, ISG15, FGFR3, IFIH1, IRF3, MC2R, DEFB112, MIA, HLA-DMA, S100A13, PCSK2, MC3R, ADRB2, PF4V1, RLN2, CTSS, TAP2, IFNA2, LGR4, PAK4, DAXX, MANF, SFTPA1, CXCR3, IL5RA, AMH, RXRG, ENDOU, IL12RB1, CCR7, CX3CR1, NRG1, PGRMC2, IL6, LYZ, FGFR1, ANGPTL3, SHC1, IL1R1, PSME3, TSLP, IL17RB, FOS, PPP3R1, IL12A, NOS1, APOBEC3A, AVPR2, IFNLR1, OBP2A, FGF16, CMTM8, ICAM2, HTR3A, BMPR2, FGF22, CD4, LPA, ACVR1C, SEMA5B, FLT3, MLNR, COLEC12, FYN, IL36R, RARA, TNFRSF1A, CD81, CXCL13, RNASE3, TGFBR3, HSPA1L, DEFB135, TNFSF11, HTN3, KRAS, IKBKB, TNFRSF25, BACH2, APOBEC3H, IL20RB, SEMA6D, IFNA10, BMP10, CCL5, LOC102723407, GALR2, NPPB, PGF, ICOS, NEDD4, NR1I2, CCL26, PRDX2, AMHR2, PTN, MUC5AC, NR0B2, RETNLB, CSF1, HLA-A, ADIPOR2, WFDC2, PF4, IL17F, VGF, TNFRSF12A, NR4A2, NRP2, ARTN, KIR2DS5, RABEP2, SSTR2, BMP7, RNASEL, FAM3D, TRPC4AP, NEO1, IL11RA, IL1R2, HLA-B, MET, TNFRSF6B, NGFR, FGF8, TLR3, NRG2, PROC, HLA-DRB5, CCL4, DEFB4B, SEMA7A, PLXNA1, LTA, PSMC4, NODAL, CCR8, STING1, DEFA1, PSMD10, CCR4, PCSK1, CRLF3, CCL3, CACYBP, CD8B, AZU1, OSMR, SEMA3D, SLC10A2, CD40, LIF, AGER, CCL13, IL16, KIR3DL1, RBP4, INS, CLDN4, GPR17, MUC4, BMP8A, ADRB1, APOM, MPO, OXT, SPINK5, MCHR2, KIR2DS1, IL1RAP, LCN2, TAPBP, CX3CL1, TPT1, HTR3D, ARRB1, FGR, PIK3R5, CCR9, PRKCA, CSF2RA, TMSB4X, KLRC4, IL1B, SHC2, HSPA1B, FGA, EGF, PSMC6, CCN2, S100A11, SEMA6A, NFATC1, TGFA, CCL3L3, TMSB10, CSF1R, BPI, IL7R, DEFB131A, INHA, DEFB130A, S100A9, IFNA13, OGFR, CAT, SAA1, PTAFR, NCK1, TLR2, TNFRSF8, TFRC, AVPR1B, IFNK, CYSLTR2, RNASE2, PTH1R, APLNR, IL21R, C5AR2, MICA, TNFRSF19, APLN, NR1H3, AGTR2, EGFR, LCP2, NRTN, NFATC4, CTF1, GDF6, PGLYRP3, NFATC3, CCL16, REG1A, S100Z, VTN, VCAM1, HLA-DMB, CCL25, GPHB5, NFKBIZ, AKT2, ACKR1, CCL4L2, PIK3CB, DHX58, CKLF, NENF, RAET1L, NR1D2, TMPRSS6, PPP4C, PML, HGF, VIP, DMBT1, SEMA4D, CCN3, SORT1, HTR1A, FABP7, LCN12, IGF2R, ACVRL1, ADM2, SPAG11A, IL11, FGF14, MCHR1, SDC2, DEFB123, RELB, IL10RB, FGFRL1, DEFB107B, PIK3CA, OPRL1, ZC3HAV1L, GRN, MAPT, SLPI, PSME1, KL, PDGFRA, IFNA4, ESR2, IL34, OBP2B, PSMD2, CCL3L1, GRK2, NR4A3, SCT, KLRC1, OLR1, IL17B, NRG3, PSMD4, SBDS, CSF2, ILK, PDGFA, TLR8, FABP5, GZMB, DEFB107A, TNFRSF10C, CMTM3, PI15, NR1H4, AGTR1, SCTR, DEFB103A, INHBA, DEFA3, GPR32, BMP6, LECT2, CD244, WFIKKN1, FGF17, TAFA5, IFNA1, NCOR2, NR2C1, CGB7, CLEC11A, SFTPD, SPAG11B, IGF2, IREB2, NR0B1, ALB, F2R, PRLH, HTN1, RORB, CGB1, PTGER3, PDIA3, CCN1, SDC1, NR2F1, SSTR5, SLC40A1, NFKBIE, CD1D, OGN, NTF4, LTBP1, CHGB, CSPG5, GHRHR, PMP2, PYY, PIK3R1, S1PR1, PLTP, CGB3, IL13RA2, PAK6, BPIFB1, LGMN, INSR, MR1, CCR1, GDNF, C3, TNFRSF14, TGFBR2, BPIFB4, IL2RA, IFITM1, PNOC, IKBKG, ANGPTL6, CMTM7, EPO, RXFP2, IL20, VEGFD, CCL22, TAP1, IL17RE, NPFF, TLR1, IFI30, GDF15, FGF1, DLL4, BMP4, DEFB127, RASGRP3, MX2, NOX5, NUDT6, TNFSF10, GUCA2A, LANCL1, KIR2DS3, IFNAR2, GDF2, LCNL1, S100B, APOBEC3F, PSMD5, ANGPT1, CHUK, AMBN, F2RL1, PROK1, TLR7, TPM2, BDNF, ECD, CLCF1, RAF1, PIK3R2, RARG, TMSB15A, SEMG2, GHRH, CCL23, PIK3CG, FGF23, MSR1, TINAGL1, CD3D, LTBR, MAP3K14, ANGPTL1, TRIM27, NOX3, CLEC4M, CD320, PPP3CB, DEFB118, PSMD3, IL13RA1, IL17RD, HSPA4, HSPA1A, FGFR2, IL9R, GRP, PGC, SRC, PLCG2, PSMD1, ACKR4, OSTN, LTB, CTSG, RLN3, NR5A1, VDR, KIR2DL5A, PTK2B, TRIM5, SEMG1, CXCL10, CXCL1, RABEP1, TBK1, CD79A, KLRD1, CCR6, EBI3, SEMA3C, MASP2, AGT, ZC3HAV1, AIMP1, AVPR1A, KITLG, CASP3, PDIA2, BPIFB2, IFNW1, KCNH2, PRKCQ, UBXN1, CYSLTR1, ACTG1, SYTL1, TAFA1, LACRT, ADRM1, CD1B, IGF1, CMTM4, IL17A, HLA-C, RBP2, ACO1, ESRRG, CNTF, ACVR2B, BID, BPIFA1, NRG4, THRA, EDN3, TRIM22, SOCS1, SEPTIN7, UCN3, TNFRSF17, CARD11, S100A12, RAC3, HLA-DRB1, IGL, MAVS, LMBR1L, S100A2, CDK4, GPER1, SEMA3B, CD8A, NR2F2, LCN15, IDO1, BMP15, NR4A1, QRFP, CORT, GNRH1, HRG, DCK, CHGA, C5AR1, S100A1, PDF, BIRC5, SKIC2, PRTN3, HLA-DRB4, PPP3R2, IL22RA1, DEFB131B, ULBP1, FABP2, GALP, AKT3, FGF3, KIR3DL2, HNF4A, FGF12, VIM, JUND, ERAP1, IL22, ESR1, SST, CCK, DUOX2, LTF, S100G, ITGAV, NLRX1, SEMA4B, LEP, LGR6, GALR3, IL38, IL33, FGF21, DUOX1, IL18, HTR3E, SHC4, PTH2, BMP2, INSL3, PROK2, CAMP, IL36RN, PTPN6, TFR2, CRABP2, RIGI, OPRD1, AR, ERAP2, LCN10, FSHR, BRAF, RETN, UNC93B1, GDF3, CBLB, TCHHL1, LEFTY1, DEFB113, LBP, FPR1, EREG, MAP3K8, TNFRSF10A, IL3, LOC102724971, FAS, ISG20L2, PDYN, HLA-DPA1, PLXNB3, HSPA8, NR2E3, TXK, PIK3R3, CCL19, IFNA16, DDX17, ACKR2, GMFG, KIR2DS4, DEFB106A, TNFRSF9, IL17D, INHBE, TNFRSF11A, HLA-DQA2, FASLG, TRAF3, IL4R, S100A5, SEMA3A, GCGR, NPR3, DEFB1, FAM3B, PTX3, KLRC3, FGF11, PSMD14, TNFSF9, GPR33, HLA-F, CXCL9, MAPK8, NR1H2, LHB, NCK2, NPY, LTBP2, SLIT1, SEMA3G, HDAC1, ESRRA, PAEP, PPARD, TEC, UCN2, LYN, VEGFB, IL10RA, BPHL, DEFB103B, GRB2, RXFP1, MALT1, IL2RG, SCG2, TNFRSF10B, IL17RA, BMP1, CXCL16, PSMC2, CD72, IL10, CRIPTO3, PDGFC, CD79B, STC2, KDR, PRDX1, NCR1, HAMP, NFKBIB, IFNA8, ANGPTL2, PGLYRP2, CCL11, HLA-DQA1, NFYB, ITGAL, GHRL, NPPC, MC4R, S100A6, MARCO, SFTPA2, WNT5A, OAS1, ELAVL1, IL21, CCL28, NOD2, TNF, PPP3CA, NDP, IFNA6, LEFTY2, FGF5, INHBC, IGH, IRF7, BLNK, DEFB114, VAV2, PSMD7, DEFB134, PRKCG, PSME2, MICB, IL6ST, GDF9, CDC42, TNFSF14, CSF3, HLA-DRB3, CALCB, HLA-DPB1, CALR, PTGDS, CD28, CDNF, IGF1R, BPIFA2, BMPR1A, CANX, KIR2DL1, NR1I3, JAG1, NRAS, UBR1, NR1D1, TOR2A, SYK, TRH, CHP1, GREM1, TYK2, MLN, ITGB2, PLXNB1, HCST, TNFSF12, GLP2R, HLA-DOB, CXCR1, CCL27, CMTM1, LGR5, PSPN, HLA-E, IL12RB2, JAK1, FGF19, RFX5, GAST, CTSL, FIGNL2, ROBO1, CD14, SLURP1, CHIT1, ISG20, CNTFR, RORC, PLXNA4, PDGFRB, CXCR6, CRHR1, TNFRSF1B, IGK, S100A7, PSMC1, LALBA, DES, HRAS, CSF3R, GIPR, STAT1, DEFB104B, PSMD11, RAET1E, HLA-DRA, TSHR, VAV3, SLC22A17, S100A7A, IFNAR1, FABP9, LCN8, R3HDML, ELN, DEFB132, NOS2, TIE1, ANGPTL4, CMKLR1, ROBO2, RHOA, IAPP, HSPA6, PTGER2, ESRRB, BRD8, CRP, FGF10, RBP5, EDNRB, CBLC, ORM1, PGLYRP1, TYROBP, CCL8, GFAP, DEFA1B, LCK, SDC4, KIR2DL3, PDGFB, KNG1, HJV, GREM2, ACVR1B, AMELX, ORM2, LCN9, KIR3DL3, CTSB, NCR3, OSM, CCL18, APOBEC3C, BPIFB3, S1PR2, IL25, GNAI1, PPBP, BMP3, ANOS1, SCGB3A1, CDH1, RFXAP, C8G, INSL6, TGFBR1, FAM3C, ROBO3, LEAP2, HDGF, PDK1, SEMA6B, CD40LG, LHCGR, JAG2, PTGER4, PLAU, CER1, CD19, IL1RN, ZAP70, GCG, GHR, CRH, UMODL1, CGB5, TMSB4Y, IFNL3, GNRHR, CCL20, C5, FSHB, ITK, HSPA5, RFXANK, IL7, CSH1, EED, SLC29A3, TGFB2, RXRA, NR2F6, IFNL2, RNASE7, SOS1, EPOR, RARB, SHC3, TNFRSF10D, XCR1, FABP12, ADCYAP1R1, RAET1G, IL24, TNFRSF13C, ICAM1, INPP5D, GDF1, FGF20, AP3B1, CRIPTO, IL19, IFNA7, LRP1, B2M, DEFA5, CELA1, NFKB1, DEFB128, NFKBIA, IL20RA, IFNA21, RBP1, IL9, VAV1, KLRK1, TAC1, HNF4G, IL23A, MC1R, PRKCB, IL31RA, INHBB, STC1, RSAD2, DEFB106B, PLA2G2A, HMOX1, SEMA3E, RBP7, THBS1, S100P, MX1, HMGB1, NRP1, MAPK1, ANGPTL5, IL18R1, HSP90AA1, GDF7, AHNAK, DEFB129, IFNA5, GIP, ANXA6, NOX4, CD3E, FURIN, ARAF, TXLNA, GNLY, PTGS2, HTR3C, OXTR, IL22RA2, EDN2, CIITA, NFYA, MMP12, CMTM2, PPARG, IL23R, REG3G, IRF1, NMB, PTH2R, DEFB136, GBP2, SEMA4C, ADM, NFAT5, TNFRSF11B, TSHB, TAPBPL, TMSB15B, AEN, CGB8, CXCL5, TAFA3, IFNGR2, RASGRP1, SPP1, S100A3, PSMC5, HTR3B, CST4, FLT1, RAC2, CRABP1, SERPINA3, NPR1, NFYC, ADIPOQ, PLXNC1, TNFSF13, LTBP4, CD1C, CHP2, PSMD6, EDNRA, S100A14, CGA, BMPR1B, ENG, CD1A, SH2D1B, CALCRL, GDF5, S100A8, NPPA, XCL2, APOD, CXCR2, CCL24, IKBKE, CSHL1, SEMA3F, PSMB8, CCL14, IFNB1, HFE, CTLA4, GDF11, C3AR1, IL1A, ADAR, UCN, SH3BP2, CCR5, DKK1, TNFSF13B, DEFB126, CCR3, NR6A1, PTPRC, TLR4, PAK5, IL18RAP, CXCL17, ECPAS, AGRP, PPP3CC, DEFB130B, RELA, CXCL11, MTNR1B, TACR1, MBL2, GSK3B, BECN1, AQP9, GRAP2, SECTM1, FCGRT, PTGFR, ADA2, SLC11A1, NR5A2, PSMD13, CXCL12, TNC, ARG2, TUBB3, CSF2RB, PLCG1, RXFP3, DCD, PIK3CD, HBEGF, LIFR, STAT3, SP1, PRLHR, CR2, TGFB3, CCL4L1, LIMS1, AKT1, PROCR, PTGDR2, ULBP3, MSTN, GDF10, PGR, PLXNA3, ESM1, INS-IGF2, ACKR3, CCL2, LEPR, RXRB, TNFRSF21, AZGP1, FABP3, BST2, CTSE, IFNA17, CXCL8, SLIT2, ACTA1, FGF6, PAK1, KLRC2, PDGFRL, PENK, PGLYRP4, FGF13, ANGPT4, TNFRSF4, SEMA4G, ANGPTL7, TNFSF8, FPR2, DEFB104A, IL17C, CCL21, VIPR1, CYBB, CD86, NMBR, OPRM1, MIF, KLKB1, HLA-G, CMTM5, DEFB105A, EPPIN, IRF9, ABCC4, MAPK3, OSGIN1, VIPR2, A2M, THPO, CGB2, PLAUR, MDK, APOBEC3G, CRLF1, DEFB115, CRHR2, LAT, FGF2, PPY, NCR2, TAFA4, BCL10, AREG, PLAAT4, IL3RA, SDC3, RLN1, IFNG, CD74, LTBP3, BPIFB6, LCN6, STAB2, IL27, CD1E, UTS2B, CSK, TNFSF4, TK2, NR3C2, SERPIND1, PRLR, PAK3, IFNGR1, MYDGF, COLEC10, IL6R, IFNL1, CXCL6, DEFB119, SAA2, GKN1, DEFB110, NR3C1, UTS2, ACVR2A, HSPA2, PLXNB2, LTB4R2, POMC, PLSCR1, IL36G, NTF3, SOS2, CYLD, HLA-DOA, TYMP, MAPK14, INSL5, CSH2, PDCD1, DEFB4A, S100A10, NOD1, TANK, NR2E1, CXCR4, TRHR, CCL7, EDN1, CXCL2, MAP2K1, TG, FLT4, SH2D1A, CXCL3, CCL15, FGF18, IL36B, NFATC2, IL33R, CALCA, PAK2, GH1, TNFRSF13B, TAFA2, BMP8B

Column: ad-37-22-s002.xls-ad-37-22-s002-Unnamed_2
Genes (1330): CRABP2, SHC4, CCL7, CCL19, CER1, TNFAIP3, INSR, SOS1, SLC40A1, CBLC, CCL20, CRHR1, SEMG2, IL25, UTS2, IL4R, S100A7A, SORT1, TRPC4AP, LOC102723407, TNC, GALR2, HMGB1, AKT3, TNFSF4, KIR2DL5A, PIK3CG, NR1H3, LHCGR, DEFA3, ANGPTL6, TNFRSF4, MTNR1B, NPPB, FGF19, FASLG, DEFB123, OSM, IL18RAP, CMTM1, ACKR1, PAK3, IL17RA, PTGDR2, CALCR, BPIFB6, TANK, GCG, ENDOU, IFNAR1, SOCS3, CGA, PPBP, IL13RA2, CANX, FAM3B, BMP10, CCL8, EREG, GALR3, THPO, THRB, CXCL2, HSPA1A, VIPR2, IFNL3, DEFB105B, PDK1, HSPA5, TPT1, PSMD2, UCN3, TMSB15B, KLRC2, NRG3, CCK, TGFB3, PLAU, KIR2DS1, STAT1, NR4A3, DUOX1, BPIFB1, NRTN, FGF4, ANGPT1, KITLG, IFNAR2, LIFR, NOX5, GFAP, FCGR3B, CALCRL, TFRC, DEFB112, AZGP1, PSMD13, CXCR2, MAPK8, VGF, CBL, GRP, CXCL17, FSHR, HLA-G, IGF2, RBP4, CASP3, S100A3, PRLR, IFNLR1, SOS2, GDF15, XCL1, BID, SSTR2, IGF2R, IGL, CCL1, PSMC3, FLT4, LTA, IL5, PCSK2, RXFP2, FABP7, IL37, NPFF, PLAUR, IL15RA, IFNA2, TK2, CD244, GPR33, DEFB128, PSMC2, JUN, TMSB10, ERAP2, ACTG1, NR2E3, DEFB104B, RLN1, DEFB110, IL17B, C3, NR5A1, ACKR2, HNF4A, CELA1, AGT, BIRC5, MLN, IL9, IL6, PAK6, DEFB1, ADRB2, NR1I2, RBP7, NTS, TLR8, PLXNA2, PF4, TYMP, LAT, GDF1, TLR4, ADRB1, PDIA3, HCK, OSGIN1, GSK3B, KIR2DL4, TCF7L2, ADIPOR2, DEFB4B, CNTFR, TLR2, VEGFC, IFNB1, RHOA, TAP2, DEFB125, IL36B, GPR32, TG, CCL23, CX3CL1, TNFRSF12A, SOD1, RETN, NUDT6, LEP, BMP15, PTGDS, MAPK3, LTB4R, AVP, PPP3R2, NCK1, DEFA5, MC1R, NR3C1, PGLYRP1, IFNE, GLP1R, DEFB127, TNFRSF6B, ITGB2, HLA-DOB, NGFR, FGFR2, BMPR2, BPIFA1, ADRM1, LTBP1, SPAG11A, PDGFA, KLRC1, BMP7, S100A10, SEMA3D, FGFR1, EED, TSHB, IL24, CXCR4, CMTM8, IRF3, PAK2, GPHB5, IL31RA, NOX1, ANOS1, CRIPTO3, FAM3D, OGN, BCL3, SSTR1, PPP3R1, DEFB131B, CTF1, ACO1, IGH, SLC22A17, PROK2, HTN3, PDGFD, BPIFB2, DEFB124, ELAVL1, GZMB, PLXNA3, CXCL9, LGR5, HJV, MALT1, LEFTY1, S100P, NCR2, ANGPTL7, FGF23, LECT2, SLC29A3, MAPK14, LYZ, HLA-DOA, CMKLR1, LRSAM1, S100A12, GDF5, ARAF, PAK5, DEFB106B, HDAC1, BMP4, IFNA7, HTR1A, MAP3K14, CXCL6, AIMP1, TNFSF14, ICAM2, LEFTY2, ADM2, FGFR3, GRAP2, ITK, FGR, PDGFRA, CD1C, TNFRSF1B, CMTM3, IL21, PGLYRP3, CD70, PPY, C5, IFNA1, DEFB118, CCR4, PLCG2, ORM1, CRLF2, GIP, CXCL3, SHC1, BPIFC, NPPA, SDC2, SYK, CBLB, TNFSF15, IL33R, AMH, APOM, S1PR1, GAST, FABP3, GDF9, KLRC3, GHRL, IL13, GREM2, CSRP1, DEFB134, PDIA2, IKBKE, AMBN, AKT1, MX1, KIR2DL2, TXLNA, MSR1, PMP2, MC2R, LTBP2, NOD2, KL, CCL3L3, CCL24, DEFB119, PTH, CSF3, CLEC11A, MUC5AC, GUCA2A, DEFB107A, NOS1, ACTA1, CCL5, PRLH, FAS, NR2F6, CXCR5, ACVR2A, THRA, RXFP1, NRG1, FGF14, HSPA8, TNFRSF10D, SCT, FABP5, FGF3, STAB2, IL1B, CLDN4, MX2, ECPAS, ARRB1, MAPT, PRKCQ, CCL2, ACKR3, OPRL1, TXK, MICA, LHB, SECTM1, TACR1, LGR4, CGB7, IFNGR1, PCSK1, CD320, NR2C1, FSHB, TEC, CALR, IL22RA1, GNLY, ANGPTL4, PSMD5, VDR, CD79A, FABP12, FGA, FGF21, PMCH, CD22, PRKCG, NR1H2, HMOX1, CDK4, CD4, GHSR, PTH2R, HDGF, PLXNB1, ACVR2B, RNASEL, RFXANK, SBDS, ULBP3, HLA-C, RASGRP1, IFNA5, PSME2, IL2RG, IL1RN, PDGFB, XCL2, HAMP, CSK, KIR2DL3, ESR1, BPIFB4, CXCR6, GNRH2, PPARD, DKK1, LGR6, HLA-A, AGER, MYDGF, SCTR, GRK2, GMFG, CGB5, MTNR1A, PTAFR, KIR3DL1, LTBR, TINAGL1, PIK3R1, PRKCB, AVPR1A, NDRG1, IL32, CCRL2, HRAS, EPO, NFKBIZ, CYSLTR1, GDF10, FURIN, SEMA4G, IL23R, OLR1, PTGS2, BMP2, IRF1, CAMP, DEFB106A, CORT, S1PR2, NR0B1, FCGR3A, MAVS, LMBR1, IFI30, IL4, CHP2, PLTP, RFX5, POMC, IL15, ISG20, CSF1, INSL6, NRG2, IL10RB, ANXA6, APOBEC3C, S100A7, RBP1, TNFSF8, CCL25, EDNRA, IFNA8, DEFB129, DEFB121, PGLYRP4, FGF18, MR1, MASP1, AGRP, ADCYAP1R1, SEMA3A, DCD, APOBEC3A, CMTM5, IL2RB, FGF11, NCK2, LILRB3, BTC, PDGFRL, CCL4L1, NFATC4, MAP2K2, SEM1, CETP, NFKBIB, HLA-DRA, BMP8B, KLRC4, SLIT2, KLKB1, CCL18, ITGAL, IL10RA, TGFBR2, TYK2, IDO1, CD40LG, FABP6, HLA-F, OAS1, PSMD10, RASGRP3, NDP, NR6A1, HLA-DPA1, RFXAP, DEFB135, TNFRSF14, INSL3, IL17D, GDF6, IL19, REG1A, FGF5, MDK, TNFRSF11B, KDR, CGB3, FGF12, ELN, SEMA5B, CCL4, DEFB130B, CHGA, TNFSF12, TAFA3, GHR, CCL28, PSMC4, MMP12, PAEP, LACRT, RNASE3, KNG1, PSMC1, SEMA4A, INS-IGF2, CCR5, PRL, SPAG11B, IL33, S100A13, IL9R, CALCB, TMPRSS6, PTPN6, CHGB, MANF, LTB, SEMA6D, VAV3, EDN2, BMPR1B, NGF, NRAS, GHRH, TIE1, CCR7, TNFSF13, PGF, HTN1, APOD, IL20, IL22RA2, PIK3R5, DEFB113, NR2C2, PIK3R3, SLIT1, GPR17, ISG20L2, GLP2R, SEMA6B, SFTPA1, PLXND1, INHBE, CRLF3, CXCR1, IREB2, PSME3, LEPR, RABEP2, PPP3CA, IL38, IRF7, A2M, SEMA3F, NOX3, FGF6, NR1I3, PRF1, AMHR2, NPR3, ESRRA, EDN3, ERAP1, TAP1, STING1, CCN2, PTGER3, OXT, LALBA, AQP9, PPP3CC, GAL, PDYN, DEFB126, HLA-DPB1, KIR2DS5, LIF, PSMD3, LCK, PLAAT4, CST4, DMBT1, BMP3, CXCL12, TRAF3, SEMA5A, CCR9, VTN, GNRHR, RNASE7, TAPBP, TSHR, IL17A, NR1H4, IFNL2, CTSS, CALCA, CCL16, IFNA13, BPI, IFNA14, SEMA3E, ARG2, UNC93B1, RBP2, SOCS1, WNT5A, IRF5, BST2, APOBEC3G, GDF3, NPPC, CACYBP, TNFSF18, PLSCR1, NFKBIA, MPL, WFDC2, CSF2RA, AHNAK, PTGER4, IKBKG, JAG1, CCR1, FLT3LG, CCR6, APOBEC3F, CSF3R, CNTF, SAA2, MCHR2, RAET1G, CCN1, SP1, ANGPT4, CXCL10, HLA-DMB, CDH1, ACKR4, TKFC, TNFRSF10A, IL1A, VIM, ANGPTL3, GH1, BCL10, BRD8, IL18R1, NR5A2, RXRG, SLC10A2, UCN2, PSMD6, S100A9, FGF20, IL27RA, ADM, DEFA4, STC1, BPIFB3, IL10, CMTM7, IFNA16, PSMD11, CHIT1, IL23A, DEFB115, QRFP, HSPA1B, CRHR2, SPP1, IL18, BTK, IL36RN, APOH, EPOR, JAK1, RXRB, BMP6, DEFA1, PTHLH, HFE, LANCL1, SEMA6C, FGF17, C3AR1, CMTM6, PLXNA1, FLT1, NCR3, TNFRSF8, C5AR2, UMODL1, SLC11A1, HGF, IL12RB2, ESRRG, SPINK5, FCGR2B, CTSG, ORM2, CLCF1, PSMB8, CRABP1, CCL3, BLNK, PDF, HRG, MPO, BPIFA3, PSMC5, ARTN, CD74, AMELX, S100A6, PTGER1, JAG2, TRIM5, LBP, CD1D, CTSE, CCL13, TBK1, TOR2A, LCN1, S100A14, SHC2, BPHL, SDC1, IFITM1, CCL15, CD247, CXCL8, MAP2K1, HLA-DMA, ACVRL1, LCP2, TNFRSF25, ADAR, IL6ST, INS, SDC3, ANGPTL5, HLA-DQB1, CXCL11, LEAP2, ZYX, CCL26, AVPR2, RELB, ZC3HAV1, TNFSF9, PF4V1, ESR2, DES, IL13RA1, FLT3, DEFB105A, SRC, PPP3CB, LRP1, LGMN, NFYA, SLPI, PSMD14, PDGFRB, PDCD1, BMPR1A, CR2, RELA, RARA, PI15, GPI, CIITA, IL36A, TAFA2, RABEP1, IFNA6, RAC1, NCR1, SEMG1, RAET1L, PIK3CB, PTPRC, MC4R, CD79B, PIK3CA, INHA, RETNLB, DEFB116, PTK2B, PTGDR, TNFSF13B, NRP1, CXCL1, IL21R, PROK1, S100A8, MC3R, PAK1, IFNL1, ECD, ESRRB, CAT, COLEC12, HSP90AB1, CXCL16, PYY, CKLF, RORB, IL36R, RXRA, TLR1, LOC102724971, IL17F, TRH, AVPR1B, VIPR1, IL1R2, DHX58, CD81, VEGFA, SFTPA2, MARCO, CMA1, S100G, CRLF1, NR2F1, SLURP1, CXCR3, CCL22, IGK, CXCL14, CTSL, PTN, DEFB104A, SFTPD, NPR1, IL36G, TGFB2, TLR7, HLA-DQA2, CCL27, HSPA2, TNFRSF10B, DEFA6, DEFB136, DEFB4A, PTGFR, IFNA21, OPRM1, PAK4, MSTN, ITGAV, PRDX2, FGF16, PGC, DEFB132, TRIM27, CGB2, KIR2DS3, NTF4, NAMPT, MAPK1, TEK, TNFRSF18, FGF8, THBS1, NTF3, PSMD7, S100A16, GDF7, LTB4R2, GMFB, FGFR4, PTH1R, CD8A, ICAM1, CD72, OPRD1, EGF, IFNG, APLNR, NODAL, LPA, LCN15, EBI3, EDNRB, HNF4G, DLL4, NCOR2, CMTM4, TNFRSF1A, KIR2DS4, NOS2, NENF, PRDX1, HLA-DRB4, CCR8, MUC4, SEMA3C, PSMD8, CYBB, PRKCA, NEDD4, ACVR1B, DEFB130A, GALP, NFATC2, STC2, NFAT5, RNASE2, PLXNA4, PPARA, PSMD1, SSTR5, F2R, MET, IGF1, FPR1, IL26, LTBP4, MAP3K8, IL2, NR2F2, MASP2, F2RL1, CD40, UBXN1, HSPA4, ADIPOQ, CRIPTO, CSH1, HBEGF, CCN3, TGFBR1, RAET1E, IAPP, BACH2, SAA1, NMBR, HLA-B, PTGER2, IL17RB, KLRK1, HCST, MIF, SEMA3G, CD86, PENK, CHP1, LTF, HSPA1L, RORA, NEO1, IL6R, TNFRSF19, NOX4, DDX17, CSHL1, GPHA2, SEMA4B, FGF1, NFKB1, ADA2, GIPR, AGTR1, CD1E, KLRD1, MCHR1, S100B, NLRX1, INHBA, HTR3B, WFIKKN1, TFR2, TNFSF11, CYLD, MMP9, PIK3CD, NMB, PLCG1, CRH, FGF10, TSLP, NR1D1, PROCR, VEGFD, MICB, IFNA17, FCGRT, NFKBIE, IL12B, FGF22, NFATC1, AKT2, ALB, INPP5D, AGTR2, PRTN3, DEFB131A, TNFRSF21, CYSLTR2, OPRK1, C8G, IFNK, IL3, APOBEC3H, CCL17, CD1B, CSH2, RORC, AP3B1, PPARG, GREM1, RARG, BMP5, CX3CR1, CHUK, SDC4, DEFB114, KIR3DL3, IL12RB1, DCK, TMSB15A, CTSB, UCN, IL11RA, S100A11, RSAD2, TAPBPL, AR, SCG2, GDNF, CCL3L1, TYROBP, NRP2, VEGFB, EIF2AK2, DEFB107B, NR3C2, LYN, EDN1, IKBKB, IL17C, LTBP3, FCER1G, IL16, IFNA4, NR2E1, CARD11, CD1A, IL3RA, HTR3A, VAV1, SH2D1B, OGFR, GH2, CRIM1, SEMA3B, CD209, TUBB3, GDF2, SEMA4C, JAK2, GDF11, TRHR, REG3G, TAFA1, JUND, IGF1R, LCN2, COLEC10, FABP4, AZU1, FGF13, GRN, EPGN, IL27, ESM1, FYN, GNAI1, RARB, ROBO1, TNFRSF13B, PGRMC2, CXCL13, CSF2, IL22, PNOC, CD14, AREG, ANGPTL1, KRAS, GHRHR, IL7, TMSB4X, OASL, CD8B, VIP, GPER1, FGF9, ROBO2, TNFRSF13C, HSPA6, TGFBR3, ICOS, PLXNC1, OBP2A, HLA-DRB5, BPIFA2, SST, OSMR, KIR2DL1, SEPTIN7, HLA-E, XCR1, ABCC4, TNFRSF17, IRF9, TRIM22, TGFA, SEMA4D, ADIPOR1, CTLA4, CRP, BMP8A, CCL14, FCN2, MBL2, ULBP1, IL20RB, DEFB108B, GRB2, IL20RA, SEMA7A, CD19, IL1RAP, PSMD4, EGFR, LMBR1L, ZAP70, TNFSF10, PML, CCR10, DAXX, ANGPTL2, OXTR, FGFRL1, IL7R, INHBB, PGLYRP2, TLR3, SEMA4F, SYTL1, SH2D1A, TNFRSF9, IL34, NFATC3, RLN2, IL5RA, PTK2, PROC, SEMA6A, BMP1, FPR2, NR4A2, KIR3DL2, NR0B2, GNRH1, CD3G, IFNGR2, PSMC6, C5AR1, SERPINA3, HLA-DRB1, TAC1, CCL4L2, SHC3, FAM3C, IL17RE, LIMS1, STAT3, FGF7, PDGFC, HLA-DRB3, DEFA1B, S100A1, PPP4C, IL17RC, SERPIND1, NRG4, CCL21, TNFRSF11A, PPIA, CXCL5, NPY, CD3D, FOS, IL1R1, DEFB103A, RAF1, CD48, PTX3, TGFB1, GBP2, TNFRSF10C, IL31, FGF2, TAFA4, PLXNB2, PSME1, ENG, CSF1R, CSF2RB, EPPIN, MIA, HLA-DQA1, VCAM1, DUOX2, CCL11, IL17RD, ELANE, TPM2, DEFB103B, UBR1, NR4A1, PGR, TAFA5, KCNH2, HSP90AA1, ISG15, PI3, IFNA10, BECN1, IL2RA, APLN, GCGR, RAC2, CDC42, IL12A, ULBP2, CCR3, FABP2, VAV2, IFIH1, IFNW1, NR1D2, CD28, BDNF, ILK, B2M, SH3BP2, NFYB, RAC3, PLA2G2A, TNF, CGB1, IL11, NOD1, PTPN11, CD3E, CLEC4M, BRAF, CREB1, PIK3R2
